Source: Rummagene, which extracts columns of genes from supplementary tables. Genes are given as human symbols even where the study used another organism, and not in the table's order.

Genes (13): HK2 PCK2 SEC62 CD9 STK26 TMX3 CD81 TSG101 SEC63 PDCD6IP TECR SDC1 BCLAF1
Column: v1.xml-Table_1-Unnamed_0

Paper: PMC7389820
